Paper: PMC4671692 (part 3 of 3)
Source: Rummagene, which extracts columns of genes from supplementary tables. Genes are given as human symbols even where the study used another organism, and not in the table's order.

Column: pone.0144155.s002.xlsx-Sheet1-Unnamed_21
Genes (1351): DARS1, CEP192, GPC6, BTNL2, PATL1, AAGAB, SPIN1, SH2D1B, AUTS2, PLA2G12A, PHF14, INHBB, PDF, LGALS3BP, WBP4, CDKN2C, P4HA1, CEP152, LIN28B, SPICE1, CAMK2G, PSME4, PRKG2, ITM2B, DPH6, HMGA2, ZHX3, SERINC4, HERC2, LRRFIP1, DHRS7, DBT, HIPK2, ELL3, TCF12, H1-5, SIDT1, RAB43, P2RY2, PDLIM3, PSMB4, SRD5A3, NHLRC3, CLCN7, DNA2, EXOC3L1, SPSB3, STX8, TMEFF2, CNTLN, PKN2, NRN1L, MORN3, CHD3, GC, TMEM87A, QTMAN, RBMS3, NPFFR2, MCCD1, AATF, HACD2, PTPRK, PSMB2, CAMSAP3, MATCAP1, GAD2, ATAD3A, ABHD6, CADM2, TMOD3, TVP23A, C1GALT1, ATF6B, PLD1, TTLL5, HIP1, MEN1, ADCY3, GNG13, GMCL1, NGLY1, CCDC110, MTHFD2L, RTKN, MAP4K3, PXDNL, SLC9A9, SPR, LRRN3, RXRA, FBXO6, CRIP2, CIAO2B, TRADD, MSN, SLC3A1, TMEM204, KIAA1755, DDX5, GOLM2, ACVR1, NEK7, CDK5RAP2, AS3MT, PDE11A, UBE2D2, RNF5, VPS4A, PCLO, GTF2B, NIP7, BEND4, ANXA7, ZKSCAN8, ATXN2, SMURF1, CNTN6, DQX1, TNS1, CEP55, H2BC14, DOK6, RECQL, EDNRA, UBQLN2, IQGAP1, SACK1B, IFT22, PROCR, MRPS34, ERAP1, EIF3J, SCP2, ARPC5, RBM43, MAMDC2, TNPO1, IL7, ANO2, MRPS11, HIF1A, ZNF121, RSPH3, CLEC12B, AFF4, COQ4, H2AC16, TGM5, NCOR2, MYO5B, PTPN14, H2BC3, RPLP1, NFATC2, GTF3C6, UCP2, HDDC3, MAP3K19, ATG3, MTRF1, INPP4B, NR1H4, PPM1L, KCNK10, PLXND1, ZFHX2, MTR, LRIG3, H2AC14, PPM1A, TMEM156, ARID3B, WNT7B, TTBK2, RBBP8, ASTN2, TMEM42, LIN54, RFX5, ATP1B1, ZDHHC3, TRIM31, FOXM1, GRIK2, MSTN, VWA5B1, ZBED4, BLTP3A, AFG2A, EMX1, ZCCHC4, COMMD3, PARP6, PGBD1, PPP3CB, WDR36, DXO, ATF2, RFX7, PTPRM, ECD, KLF3, IL33R, DNM1L, PARD6A, ERRFI1, BBS4, SERPINB2, APBA2, GRM5, ZMYND11, MDC1, SLC27A4, PHLDA3, ZRANB3, TXNDC16, DCC, TNIP3, KIF23, CYB5D2, POPDC3, OR4K1, PSG7, UBE2E2, EEIG1, HOXB3, SNRK, YEATS2, TCERG1, RHOBTB1, HIBCH, TUSC3, NAALAD2, SLC35A3, MTARC2, KAT6B, INTS12, OSGEPL1, CD164, CUL7, HSD17B12, MBD4, SLC7A6, GNL1, ADAMTS20, EPB41L3, CKS1B, BAG6, STOML3, USP54, GSTCD, PAIP2, ASB3, MOGS, EEFSEC, UBE2E3, DNAJA3, DDX10, BCKDHB, AGER, AFG2B, KLHDC3, MYO3B, ZNF780B, ARHGEF18, PRDM10, INTS11, INSR, KRTAP8-1, GRSF1, DRG1, YJEFN3, PLEKHG4, SMARCA2, SNRPC, LY6G6D, UTRN, PTGES2, SLC4A10, RASGRP4, CARMIL2, ANKRD7, H3C11, DNAJC9, WDR54, COX5A, DCTN6, H1-2, SPINK9, PAFAH1B2, GRID2, CFAP52, SLC7A6OS, DRC11, CCDC18, SCAPER, TRIM47, AHI1, ANKRD37, GALNT11, SFRP1, CLDN5, NTRK2, EXOC6B, NCALD, ANKAR, COPB2, MGAT5, OIP5, ANO3, GDAP2, EGFR, DNTT, H2AC17, CHST10, NUTF2, CPT2, CCSER1, PSG4, SH2B3, UBXN4, CATSPER2, NAT8, SCLT1, BEAN1, STXBP2, CDH10, TTBK1, LAMA3, CSTF3, ZSCAN29, GAB2, PLCG2, NUMA1, SLC39A10, CCNB2, FANCD2, EGF, GALNT5, CTDSPL2, CSNK2B, RAD50, TMEM116, HGF, GTSE1, FAHD1, PSMB8, TICAM2, SKIC2, MYO5C, EME2, ATP6V0D1, FBN2, PIGS, ALK, RGL1, FCRL3, NUSAP1, SCAMP2, TRIM27, CD2AP, CSMD3, SCARA5, PDE4DIP, ZFP90, CCNG2, ACD, SERPINB8, SMPD3, NFATC3, MAGI2, DNAH7, SLC35B4, EHMT2, GPANK1, DPP10, PLA2G15, PARD6B, SFXN5, LEPR, ADAM12, RFC3, NBPF15, STARD4, FKBPL, HSPA1B, TUBA8, GOLGA7, MAPKAPK5, PBX2, SOCS6, AEBP2, THAP11, SPAG16, SYT7, PEAK1, PSG8, NTRK1, TPD52, FIG4, PSMC4, FAP, PIP5KL1, ZDHHC14, SGCZ, LRRC1, FAT3, DAPK1, SRPK2, KDM2A, BLNK, ELOVL6, PPP2R2B, LGALS8, LAMC2, RRAD, IQCH, CDR2, SLC22A23, ZNF407, SYBU, MCOLN1, MPHOSPH6, TACR3, KIAA1217, ROGDI, DOCK3, COLEC12, AGL, CDC45, SMYD3, TTC22, HEPH, LCMT2, H3C12, KERA, RNF170, XPNPEP1, TFG, LONRF1, SKP1, APOM, NAPG, ANXA3, DUS2, SNRNP40, NKX3-2, MRPL38, APC, CIZ1, CFAP70, HSD17B7, ORC2, SPINK6, PTPN9, GOLM1, DUSP22, ZNF860, ALMS1, RDM1, CHTF8, CACNA1C, GRAMD2A, BUD31, NCEH1, RUFY3, SLC18A2, ARPC1B, CASP4, LRRC9, SDC2, IL36A, GGA2, CHD5, RNF121, HSD17B2, CUX2, CDAN1, SLC25A36, ING5, CYP4B1, GATAD2A, CES2, PDHA1, SLC9A5, IL18RAP, SEC24B, AUH, HFE, UFD1, LAS1L, PDZRN4, SSH3, GULP1, IL1A, CDC42EP4, GABRG3, NOG, COL20A1, BOC, CCDC66, HSD11B2, IRF1, NAV2, PHF20, LST1, CEP162, PSG3, HSPA12A, ZKSCAN3, COL21A1, RELN, SLC2A13, EDC3, MLLT3, BCAS3, HK2, AGBL4, PPP2CB, CCDC63, RYR3, CLIC1, OXSM, ANO6, RB1, ZBTB24, DCAF1, CDH3, ADAMTS3, POLH, MRTFB, CLN5, ANAPC4, FAM135B, ARL5A, ZC3H12B, TSPAN32, NEK11, LAMC1, ZKSCAN4, OSBPL1A, PKM, MARK1, LRIG2, VPS50, PMS1, SLC12A4, OR5L2, AK4, GMFB, TIMP2, FTMT, ARHGAP10, SV2B, AGMO, CCDC102B, CCDC68, COL8A1, TRPC4AP, LRTOMT, CCDC138, CDH12, ERBB4, ANKRD44, CLGN, ZNF267, CMPK1, UBE2J2, CENPB, CTNNA3, CISD1, LARGE1, ELL2, KHDRBS3, ATRNL1, STARD3NL, DUOXA1, NDUFAF4, ADGRD1, GATA6, BBS9, GPR63, PPM1F, PODN, MYO9A, DPEP2, TANGO6, PHACTR1, MYO1E, LPP, ZNF358, TTC27, SBF2, UBD, THSD7B, PTK2, ACTN2, TUBGCP4, CAPN3, PPP1R11, NAA38, MFSD6, CA7, NME3, CLCF1, RRP9, SPAG4, MOB1B, MTA1, CACHD1, TMEM184C, GNB5, MRPS18A, TRUB2, PTPRD, CCNT2, ARMC3, DCTN4, CRIP1, DTWD1, ACOT7, DDO, EDC4, DNAJA1, NKX2-2, PFKP, BCHE, LRGUK, DENND2B, UGT8, KEL, PDE7B, ZNF300, PRLH, EEF2K, PDAP1, TMC1, SEC24C, ACKR3, RBBP5, ELMO3, SP4, ZNF780A, PSMD1, TRAF6, COPS2, SNX31, DLG2, ZNF655, STRN3, ZP4, SCHIP1, FNDC1, SEC31A, ROBO1, RAI14, ZCWPW1, ZBTB20, TELO2, TAP2, WDR88, PDE1C, ZMYM4, CES3, PRELID2, TRIM52, PNLIP, SET, COX4I1, LCOR, TRPV6, DOK1, DHX16, RPIA, GRM1, ARHGAP15, MAPK6, TSNAXIP1, ESPN, C1QBP, CCNP, AKT2, PPM1D, TMEM208, BTNL8, MAPK8IP3, ZKSCAN5, NARS2, TMEM170B, CHRNB3, CDH18, RPP25, USP32, PPA2, EIF2S3, WDR19, CENPE, FHIT, RAB17, SYNE2, ASNSD1, ZNF546, TRIM42, EMC8, ATAD1, C1QTNF1, MYO5A, MRPL3, ERI3, LRRIQ1, GRIK1, SFPQ, USP43, HAGH, MAGOH, SEMA6A, ID2, PREP, ZNF804B, BCAS4, LRRTM1, SMC5, ANP32A, DSTYK, TCP11L1, TRIM65, IFT56, ITIH5, DET1, ADI1, ING3, APLP2, DUOX1, LCT, TMEM45A, MRPL53, SPAG17, CLEC12A, PRTG, MAS1L, PKN3, CAST, APIP, TAF15, LY6G6F, NELL1, SAMD4B, TMEM202, CDH1, RAG2, PPEF2, ARHGAP26, CYP4Z1, GRHL2, PAK3, PSMB10, TMED7, GMFG, KHDRBS2, PPP2CA, KIAA0319L, SLC22A7, SLC4A5, ZC3H6, EIF2S1, SLC12A6, RRAGB, ANKRD13D, EXOSC9, CNTROB, OXER1, CPSF4, SMG1, CAPN6, HLA-G, KIF20B, HMG20A, GALK2, PAQR5, DYNC2I2, COG5, NBPF12, KCTD19, ITFG2, SLAIN1, BRD9, VWA5A, P2RY6, PCTP, DTNA, MRPS16, LMNTD1, NUP88, RAD18, MIB2, HIRA, PGBD2, PNRC1, MAGI1, EXOC4, ACSL6, ENOX1, CNEP1R1, IQCJ, HAAO, GALNT13, CDC42BPG, KRTAP23-1, PDCL2, SCAND1, DCP2, ZC3H8, PRKCH, ANKS1B, BRD10, VWA8, ABCF1, KCNMB2, CTTNBP2, ROMO1, DDAH2, GKAP1, SERINC2, SF1, TNXB, KRTAP20-4, WHR1, CCDC150, PSMA8, LAMA2, WWOX, DUSP11, GRK3, CERT1, MFHAS1, ZNF85, PPIG, STRBP, RAPGEF6, IL13, UTP4, ACBD5, PTCD1, AMTN, NSG1, RGS6, ARHGEF9, NRXN3, FRMD5, TP53BP1, ZNF426, TBC1D15, DPM1, H4C11, OR14J1, TBC1D5, DUOXA2, URM1, ARFGEF3, TERF2, TJP1, WASHC2C, PLEK2, MCM9, TRAPPC3, ZNF317, CPSF4L, KRTAP22-2, COMMD10, CRAMP1, HIVEP2, USP31, IFT122, SEH1L, PLCH1, GHITM, TMEM165, ZNF165, FKBP4, SLC25A21, PIGG, COG8, PBK, COPS5, FOXP1, SFSWAP, SCD5, BMI1, DRD5, DNAH14, ZXDA, LSM2, UBE3D, CRAT, NAE1, WT1, LYZL6, TRIM58, SMG7, AXIN2, NKAIN2, VGLL4, TMX4, VSIG4, NDUFAF2, CXCL11, PARD3B, VARS1, ITGA7, NDST2, HSPA1A, GLCE, ADGRG2, CASP12, GPX3, PAK1IP1, MFAP1, ANKS1A, HLA-DQA1, KRABD5, STT3B, PPP2R5D, CASP1, NRG4, SYT4, EARS2, GFOD2, RXFP3, CD200, MOS, FMO2, NKAIN4, DUSP10, PDP2, FAIM, EPYC, MAPDA, BCAR3, RSRC1, BMP2K, COL25A1, TRIM23, CYB5R4, FGD4, HECW2, STAU1, LYRM7, ARFGAP1, GABBR1, CLK3, SORCS3, ACYP2, ZDHHC12, MRPS28, ERC1, COG1, MAP7D1, FABP2, STX12, ZNF510, LY6G5B, HEATR1, SNX7, ADGRG7, ALDH1A3, LAMB4, CTCF, RBM39, GAREM1, IMPA2, CCDC80, USP15, MICAL1, CCNI2, GFOD1, PLEKHA6, DYNLT3, SPINT2, NELFE, RPS6KA2, DNAJC16, H1-8, RPP14, CLOCK, RPS3A, NFE2L2, MEGF9, SPG11, KLRG2, TAP1, CSK, RPAIN, PAWR, MAP3K10, NOL3, TPRG1, C9, OSBPL10, COL28A1, TPRKB, LOXL3, SCARA3, ATP11B, ATPAF1, LRBA, GBE1, BIRC7, CCDC152, PYROXD1, HTR1D, CMTM4, LY6G5C, RABEP1, ZMYM6, TAGAP, DDX11, EIF4ENIF1, CLDN8, UFM1, SORCS1, BPNT2, PLEKHA5, NECTIN3, SRFBP1, NIF3L1, DPYD, NOX4, MCF2L2, UBR1, PNPLA6, VWA3A, GANC, KITLG, IL18R1, LUZP2, TUBB, ZNF710, STK17B, SWAP70, PIGN, FNTA, LUC7L2, MSH4, VCF1, RPS20, ZSWIM8, AUP1, EPB41L4B, SLCO6A1, ZZEF1, CRIP3, ZFX, ZWINT, HTR2B, CSNK1G1, TEKT2, ZRANB2, CUL2, IFIH1, PTGFRN, TMEM232, SOX8, CYP39A1, RASGEF1B, LUZP1, CLASP1, UQCRC2, DUT, MRPL39, DIAPH3, LRRN1, EIF3H, TFCP2L1, CES4A, TIAM1, WDR3, CANT1, APCDD1, CHCHD1, MDGA2, VAPB, MTMR10, POU5F1, NPAS3, COL22A1, CSRP1, ABCA1, TBX4, IFT57, PEX6, GARIN2, SNX25, PGAP1, OAF, GCNT4, NFKBIL1, UTP23, SLC27A6, RHPN2, WDR76, MEGF11, NDUFB3, SEC61G, ZCCHC14, GSR, SUCLG1, SIRT1, CARD16, TMEM62, PSKH1, LRIG1, ABL1, TTC31, KYNU, USP25, ST8SIA6, CACNB4, WWP1, TEAD4, EXOC5, GOLGA2, SLC22A11, ZNF789, KANSL1, CDH5, PXK, DECR1, MUC15, BNC2, STX18, PPP1R12A, ZNF566, TUBA3C, HDAC9, FBXL8, ZNF782, ZDHHC1, PRRC2A, MRPL23, CEP350, SASS6, COPS4, POSTN, TMOD2, HNMT, ZNF280D, EDAR, H4C12, FAM149B1, AGPS, CHRDL1, NMS, TRMU, ADNP, HAUS3, PPP2R5E, PNLIPRP3, DEPDC7, SGIP1, CHORDC1, THAP9, LACTB, TPK1, RALB, GALNTL6, UBFD1, GLI2, GFRA1, AGBL1, CRELD2, MOCS3, UNC5D, RNF111, BMP3, NAALADL2, ATF6, POGZ, SPECC1, AIG1, H3C3, MRPL40, EPHA6, FGR, SCNN1D, MAPK1, ZSCAN9, ZNF875, MYEF2, HOOK3, APTX, C18orf63, PRKN, SCG2, AK9, CMTM2, ABHD5, JAZF1, MAF, MLPH, SYNJ2BP, SMPD2, PAG1, ASPH, CCNDBP1, RAB3GAP1, MAP4K2, EDNRB, FBXO44, UNC45A, RGS3, ANKFN1, PDIA3, MRPL48, KLHL15, RASGRP2, MRPS18B, FKBP14, ESRP2, TBX2, OR10C1, CENPF, LRRC7, PLCL1, NFIB, LRRC40, IFI6, TRIM15, SLC28A3, OSBPL8, EPS8, NXNL2, LACTB2, FLOT1, FARS2, RNF13, RBM44, CCNY, MICAL2, AGRP, H2BC17, PRPF39, SMCHD1, PLOD2, ATMIN, CDC14B, MMP16, GAS2L3, ARL4D, RHOJ, CHN2, PPIB, SLC20A1, IGF2BP2, RYBP, STK32B, OSBP, CRH, PRMT7, WASF1, BRCA1, SS18, EHF, TRAPPC1, MGAT5B, CYB5B, SUCLG2, RNF207, TK2, GRK2, TRPM7, RPA3, ZNF44, RNF39, HMOX2, GPATCH1, MAP3K15, HMGCR, POFUT4, POLR3E, NRSN1, PCGF1, DCTN1, LMLN, MYRIP, ANKRD30B, DPM2, MCM6, SLC7A5, CAMK4, ADAMTS6, ERGIC3, MEA1, STING1, DNAJC1, H2AC15, PLEKHG5, LRRC17, ZBTB12, TMEM100, LMAN1L, RNF24, AHDC1, PRKCA, H4C13, CASP5, DOCK8, TMED6, DLGAP3, E2F4, CTTNBP2NL, PPP1R10, JAK1, NMI, POTEB, IMMP2L, TPH2, TRIM40, ZNF184, TRPC6, ARIH1, AASDHPPT, ACVR1C, CNTNAP3, DNAJC12, HTRA2, XPO5, MCC, SLC30A9, PTER, PTPN13, FLVCR2, ENAM, RAB2A, TGM2, ADPRS, HS6ST3, LIMCH1, FSIP1, THBS1, CCDC25, GSAP, TRIM69, ZSCAN16, PCMTD1, SENP8, XRN2, TTC9B, PDHX, NUBP2, GTPBP2

Column: pone.0144155.s002.xlsx-Sheet1-Unnamed_23
Genes (53): MRPS9, NDUFS5, SEC14L1, IL12B, ITGB1, MAD1L1, FAM131A, KIF2B, CHRNA1, NDUFB4, SORBS2, ADRA1A, DEFB112, HPS3, GPR39, ACVR2A, KIF26B, RNF144A, CSTF2T, TSPAN8, HEATR6, HECTD2, MAST4, HPS1, SMYD2, NLRP1, TMEM131L, COBL, COG6, RGPD6, RORA, TCOF1, LZTS1, FN1, ELAPOR2, RAVER2, QKI, ISM1, APAF1, LRPPRC, SMG6, FAM53A, CEP164, PAPPA, TBL1XR1, PPFIBP2, TYW3, CRPPA, BTG3, NFASC, DTNB, TAFA2, IFNAR2

Column: pone.0144155.s002.xlsx-Sheet1-Unnamed_24
Genes (254): AGBL1, AXIN2, STX8, SLC25A36, ATP1B1, PPP2R2B, KIF20B, SUCLG1, ALK, SCLT1, SORCS1, HGF, GOLM2, FHIT, PNLIPRP3, SLC9A9, TUSC3, ZMYND11, QTMAN, PDHX, MEGF9, GLI2, CTNNA3, ADGRG2, BBS9, NKAIN2, CEP152, CYB5B, PPP3CB, AAGAB, WWOX, TUBA3C, ST8SIA6, LARGE1, MYO3B, CSNK1G1, LRIG1, CDH5, ATRNL1, ANKS1B, MRPS18A, KRABD5, DCP2, FRMD5, GPC6, EIF3H, GRIK2, NOX4, GBE1, BLNK, SYT4, CDC42EP4, FAT3, DPYD, CTDSPL2, LAMA3, CTTNBP2NL, TPRG1, ATP11B, ACVR1C, PDE4DIP, MAGI1, MFAP1, BMP2K, LRRC7, UGT8, LRRN1, RALB, LAMA2, PLEKHA5, PGAP1, ACVR1, PRKN, KHDRBS2, AATF, MRPL3, SMPD3, GRIK1, RPA3, NECTIN3, HNMT, BCAS3, ADAMTS20, CACHD1, ZHX3, APTX, BTNL8, KITLG, DLG2, COL8A1, AEBP2, SCG2, UBE3D, TPH2, GRM1, GKAP1, SP4, NFATC2, RAG2, PLCL1, SEMA6A, ZP4, ZRANB2, ARHGAP26, NRXN3, PTER, SMARCA2, BCHE, SORCS3, UTRN, SUCLG2, APBA2, WT1, BNC2, JAK1, WDR19, SLC30A9, EPHA6, USP31, HS6ST3, LRRN3, EDNRB, CEP162, RFC3, TPK1, NAALADL2, PDZRN4, ZFP90, ZNF407, SERPINB8, NFE2L2, TTLL5, UNC5D, GLCE, MPHOSPH6, CDH12, NDUFAF4, ARHGAP15, VWA8, MAF, MDGA2, CADM2, PPP2CB, UFM1, EDNRA, ANXA3, PXDNL, RGS3, NAV2, ING3, XRN2, PAK3, CNTN6, AGBL4, PHF14, ANKRD7, CDH18, RELN, RPLP1, USP25, DTNA, SGIP1, BIRC7, NOG, LRGUK, JAZF1, CNTLN, INHBB, ID2, ATF6, PKM, GALNTL6, MAP4K3, ZBTB20, ZNF358, RHOBTB1, DIAPH3, SS18, DPP10, HIVEP2, ENOX1, GALNT11, FOXP1, GRID2, BMP3, APIP, PKN2, LRIG3, EXOC4, LRRTM1, SOCS6, TMEFF2, EHF, COMMD10, NMI, UBE2E3, ERBB4, IMMP2L, LPP, DCC, EPYC, VPS4A, ERRFI1, KYNU, TBX2, HAAO, PREP, GALNT5, TBC1D5, DDX10, SCAPER, HOXB3, CHRDL1, IL7, CDH10, TCF12, PFKP, PCTP, NPAS3, TANGO6, TNS1, SNX7, KHDRBS3, PRELID2, PARD3B, CRH, TMEM156, DOCK3, BPNT2, CSMD3, SLC25A21, SPAG17, PPIB, TFCP2L1, SLC4A10, NARS2, HDAC9, TRIM42, EEFSEC, LRBA, RASGEF1B, SLC39A10, VWA5B1, HIPK2, SV2B, AIG1, STT3B, MEGF11, RSRC1, KCNMB2, CAPN3, ADAMTS6, PAWR, SGCZ

Column: pone.0144155.s002.xlsx-Sheet1-Unnamed_25
Genes (69): CIAO2B, EDC3, AMTN, STRN3, TTBK1, MRTFB, PSMB2, SF1, PLD1, WASF1, GTPBP2, SPIN1, TPRKB, HSD17B2, CERT1, DYNC2I2, KLHDC3, ARID3B, DRD5, FAM149B1, NUP88, CASP12, HMGCR, HLA-G, AGL, TTC31, GTF3C6, FBXO44, ZKSCAN4, SLC27A4, SFPQ, TTBK2, GARIN2, EGF, CES2, POLH, COG8, PCGF1, SCAMP2, MEA1, STXBP2, CLEC12A, PDLIM3, CUL7, MRPL39, ZNF510, CENPE, CASP5, ZNF782, XPO5, KIAA0319L, CPSF4L, IL13, RXFP3, ZFX, TRIM47, MORN3, TMEM87A, IL18RAP, YJEFN3, CLK3, STK32B, ZMYM4, PNLIP, HLA-DQA1, GMCL1, TMC1, RFX5, CES3

Column: pone.0144155.s002.xlsx-Sheet1-Unnamed_26
Genes (16): AUTS2, THSD7B, FCRL3, PTPRD, MGAT5B, MTR, COL25A1, TMEM232, CDK5RAP2, ASTN2, SLC28A3, ROBO1, HERC2, GFRA1, NFIB, PTPRK

Column: pone.0144155.s002.xlsx-Sheet1-Unnamed_28
Genes (29): PAPPA2, PAPPA, PRG2, PSG3, PSG5, HSD3B1, EPYC, CSHL1, FBN2, ADAMTS18, CRH, CGB2, NPFFR2, HTRA4, PSG11, PSG2, CGA, HGF, SIGLEC6, LIN28B, GPC3, PSG1, IL33R, CAPN6, MAGEA8, PSG4, EGFL6, PSG8, ADAM12

Column: pone.0144155.s002.xlsx-Sheet1-Unnamed_29
Genes (6): HTRA4, SIGLEC6, CGA, PAPPA, EGFL6, PRG2

Column: pone.0144155.s002.xlsx-Sheet1-Unnamed_30
Genes (10): ADAMTS18, MAGEA8, GPC3, PAPPA, CRH, EPYC, PAPPA2, HSD3B1, HGF, CGB2

Column: pone.0144155.s002.xlsx-Sheet1-Unnamed_31
Genes (15): CAPN6, LIN28B, IL33R, EPYC, ADAM12, PSG4, FBN2, CRH, PSG3, PSG2, PSG11, PSG1, NPFFR2, PSG8, HGF

Column: pone.0144155.s002.xlsx-Sheet1-Unnamed_36
Genes (164): CD40LG, PSMD1, CORO6, PLS3, HTRA4, HPGD, OGFRL1, LAMA3, SND1, USP9X, BPGM, BCL6, DNAJC3, IGSF8, BMP5, MEF2D, ZNF703, SERPINB8, JAG1, TOP1, RAD21, ZNF91, ANKS1B, NFIB, CAVIN2, ANXA2, P4HA1, RHOG, SIGLEC6, UGDH, LAIR2, GJA1, SYNE2, SHB, MUC15, KIT, SLC16A10, CYRIA, USP6NL, SPON1, SERPINE2, TUSC3, LONRF3, LEP, ADM, F13A1, IRF3, WWOX, PUM3, MYC, CCL3, UCP2, TNFRSF21, SELENBP1, MEN1, CCNG2, CDC14B, CFH, COL8A1, NAALAD2, CALCOCO1, MAOA, CTCF, DCN, ANP32A, P3H2, LMO2, MAN1A1, FOXC1, MMRN2, FCER1G, DHX35, CDKN1C, LRP2, HSPA1B, ACOXL, DEPDC1B, PAPPA2, ABI3BP, EFEMP1, BCAT1, CDC42SE2, AFF3, GGH, CDR2, MAPK10, SLITRK4, NBPF12, ANXA1, TPBG, SNTB1, SLC20A1, PSG8, TERF2, SIAH1, PECAM1, NOTCH4, LRIG3, TLE6, IL6ST, DPEP2, RRP9, PLOD2, TNFRSF25, RUNX1T1, CEBPA, SYNCRIP, SLIT3, DENND2B, MAGED1, INHBA, TP53BP1, ADGRG6, SPAG4, ST14, EIF2AK2, SORBS2, TEK, ABCB1, NAV2, SPRY4, ZDHHC21, CASP1, PLEKHA5, CDH11, DAB2, TFG, PLCL2, TLR4, PSG4, PRRX1, SVEP1, HSPA1A, VSIG4, WDR19, CCL14, HSD17B2, LEPR, LMBRD1, CRIP2, TRADD, MXRA5, NBPF11, ADAMTS6, PLD1, TNF, SLC20A2, NFE2L3, APP, VEGFC, CA10, PSG7, NEO1, GNLY, NBPF15, FCGBP, SERPINB2, CDH13, PARD6A, SULT1A4, RORA, TMEM100, MCPH1, PAPPA

Column: pone.0144155.s002.xlsx-Sheet1-Unnamed_37
Genes (25): LEP, ABCB1, FCER1G, GNLY, TLE6, PSG4, LAIR2, SLC20A2, MMRN2, SORBS2, DHX35, CCL3, ZNF91, HTRA4, SULT1A4, PLD1, CCL14, SIGLEC6, SLC16A10, BMP5, IRF3, HSD17B2, EIF2AK2, CFH, MEF2D

Column: pone.0144155.s002.xlsx-Sheet1-Unnamed_38
Genes (97): TUSC3, BCAT1, RAD21, MAOA, NFIB, GGH, EFEMP1, IL6ST, TPBG, SPRY4, USP6NL, DNAJC3, FOXC1, DEPDC1B, ADM, MCPH1, P3H2, TOP1, TNFRSF21, CD40LG, ANXA1, ANKS1B, NBPF12, LRIG3, LMO2, CAVIN2, ADAMTS6, CORO6, LAMA3, MAGED1, IGSF8, USP9X, CA10, LMBRD1, NEO1, LRP2, TLR4, RORA, COL8A1, ACOXL, PLEKHA5, PAPPA, OGFRL1, LONRF3, DAB2, JAG1, CDKN1C, CALCOCO1, CEBPA, DHX35, INHBA, APP, TEK, SPON1, SNTB1, NAV2, SLITRK4, SND1, RUNX1T1, CDH13, BPGM, DCN, HPGD, MYC, WWOX, UGDH, RHOG, ADGRG6, NBPF11, SYNCRIP, PAPPA2, PLS3, PRRX1, ZDHHC21, PUM3, CYRIA, SLIT3, GJA1, SIAH1, MXRA5, NFE2L3, F13A1, ABI3BP, BCL6, SVEP1, SORBS2, ZNF703, ANXA2, WDR19, SHB, MAN1A1, KIT, SERPINB8, CDH11, SERPINE2, AFF3, PLCL2

Column: pone.0144155.s002.xlsx-Sheet1-Unnamed_39
Genes (60): TUSC3, PSG8, TFG, SYNE2, ANP32A, DENND2B, PLD1, HSPA1B, TP53BP1, LAMA3, TNFRSF25, ANKS1B, ST14, TRADD, SELENBP1, HSD17B2, MAPK10, PECAM1, ADAMTS6, COL8A1, MEN1, NBPF15, NOTCH4, P4HA1, DPEP2, TMEM100, PARD6A, PSMD1, CDR2, WWOX, LEPR, SERPINB8, HSPA1A, SPAG4, PSG4, WDR19, TNF, SLC20A1, MUC15, CDC14B, CRIP2, CTCF, NFIB, LRIG3, TERF2, VEGFC, FCGBP, VSIG4, PSG7, PLOD2, CDC42SE2, NAALAD2, SERPINB2, NAV2, CASP1, PLEKHA5, CCNG2, UCP2, NBPF12, RRP9

Column: pone.0144155.s002.xlsx-Sheet1-Unnamed_43
Genes (20): LRIG1, LRIG3, CRH, ANKS1B, OLFML2B, ARHGAP26, WDR19, TUSC3, GCA, NAV2, COL8A1, SERPINB8, PLEKHA5, TBX2, WWOX, ADAMTS6, LAMA3, KYNU, ACVR1, NOX4

Column: pone.0144155.s002.xlsx-Sheet1-Unnamed_46
Genes (82): KCNMA1, ALDH1A2, LEPR, TRIB1, ARHGEF6, ADAMTS9, SLC12A2, NUMA1, FKBP5, SELENBP1, NRG1, SORL1, NEK7, STEAP1, LILRB1, NOCT, C14orf132, MITF, SLC7A5, ZNF76, CAMK2G, PCDH7, USP9X, DAAM1, RARRES1, DCN, MAMDC2, GNB5, EPM2A, MEF2C, LTF, PPM1A, ITPR1, KDR, TLR2, SLC16A10, PPP3CB, ZC3H12A, MAOA, DLG5, KCNAB1, COL4A5, PIGC, WWP1, CASK, ZNF44, FTO, NR2F2, SERPINE2, RIN1, STXBP2, RPS6KA2, TNFAIP3, SNX1, GREM1, MAPK10, SEC24C, ITPRIP, ADM, CTCF, MT1G, TNFRSF10D, MMP17, HIPK2, MSC, EFEMP1, PLCL1, NFIB, ELL2, CXCL2, CDC50B, IGFBP5, KLF7, SPINK5, GK, JAG1, PDZRN3, MCEMP1, ICAM1, TGFB3, IL33R, MT1A

Column: pone.0144155.s002.xlsx-Sheet1-Unnamed_47
Genes (13): ICAM1, SLC16A10, KCNAB1, CXCL2, TNFRSF10D, LILRB1, LTF, C14orf132, SPINK5, MT1A, MT1G, COL4A5, ZNF76

Column: pone.0144155.s002.xlsx-Sheet1-Unnamed_48
Genes (46): FTO, DAAM1, GREM1, ITPRIP, FKBP5, KLF7, EPM2A, TNFAIP3, STEAP1, EFEMP1, SLC12A2, RARRES1, PDZRN3, GK, NOCT, MSC, TRIB1, SERPINE2, DCN, TGFB3, RIN1, CDC50B, ITPR1, ARHGEF6, ALDH1A2, NFIB, IGFBP5, KCNMA1, KDR, PPP3CB, TLR2, MITF, ADM, ZC3H12A, PCDH7, ADAMTS9, MEF2C, JAG1, HIPK2, SORL1, PIGC, USP9X, NR2F2, PLCL1, CASK, MAOA

Column: pone.0144155.s002.xlsx-Sheet1-Unnamed_49
Genes (33): STXBP2, KDR, ELL2, IL33R, CTCF, NRG1, MAMDC2, SPINK5, SNX1, ZNF44, HIPK2, C14orf132, NUMA1, SELENBP1, ITPR1, NEK7, CAMK2G, GNB5, CDC50B, SLC7A5, PPM1A, PLCL1, LEPR, RPS6KA2, MCEMP1, NFIB, DLG5, SEC24C, MMP17, PPP3CB, MAPK10, EPM2A, WWP1

Column: pone.0144155.s002.xlsx-Sheet1-Unnamed_53
Genes (15): EPM2A, PLCL1, PDE4B, CDC42EP4, CDC50B, LAMA2, DTNA, ITPR1, KDR, NRXN3, PDZRN4, WT1, PPP3CB, MAPKAPK3, HIPK2

Column: pone.0144155.s002.xlsx-Sheet1-Unnamed_56
Genes (10): GZMA, GNLY, CFB, PCDH18, PECAM1, VSIG4, PARPBP, MYO5C, DACT1, ARHGEF6

Column: pone.0144155.s002.xlsx-Sheet1-Unnamed_59
Genes (5): CFB, PARPBP, VSIG4, PECAM1, MYO5C

Column: pone.0144155.s002.xlsx-Sheet1-Unnamed_65
Genes (12): USP16, NBPF15, IL33R, CXCR4, IL6ST, CUX1, CALD1, PAPPA2, NBPF12, SLC35A3, TLE3, NBPF11

Column: pone.0144155.s002.xlsx-Sheet1-Unnamed_67
Genes (8): NBPF12, CALD1, IL6ST, TLE3, USP16, PAPPA2, CXCR4, NBPF11

Column: pone.0144155.s002.xlsx-Sheet1-Unnamed_68
Genes (6): NBPF12, SLC35A3, CXCR4, IL33R, NBPF15, CUX1

Column: pone.0144155.s002.xlsx-Sheet1-Unnamed_72
Genes (53): ADAM12, TFPI2, GM2A, NFIB, CSF3R, GATA2, TKT, USP9X, GPR68, FCGR2B, IL11, FBN2, TIMP1, ABCF2, IFITM1, ADM, PLA2G2A, SERPINA3, THBS1, IFITM2, LEPR, FCGR2C, ADH1C, MAOA, SELENBP1, ADH1A, SRPX, JAG1, MMP1, CTCF, CASP6, HK2, SERPINE2, HLF, CCR1, PTGS2, HSPA6, SLC11A1, DCN, MAPK10, SLC16A10, SLC6A8, ABLIM1, HSD17B4, STC1, EFEMP1, CCL2, LGMN, SRPRB, ADH1B, FOSB, MT2A, SLC2A5

Column: pone.0144155.s002.xlsx-Sheet1-Unnamed_73
Genes (13): PAPPA2, CXCL14, NBPF9, NBPF8, IL6ST, NBPF14, NBPF11, TREML2, SGPP1, NBPF12, NBPF1, NBPF15, NBPF10

Column: pone.0144155.s002.xlsx-Sheet1-Unnamed_74
Genes (10): GNLY, PECAM1, PDK4, HLA-DRA, CLEC14A, ALDH2, TLR7, PLA1A, OLFML2B, VSIG4

Column: pone.0144155.s002.xlsx-Sheet1-Unnamed_76
Genes (11): CXCL8, CCL18, S100A9, SELENOP, PLAUR, PFKFB4, CPZ, PTGES, ARHGEF6, CSF3, COL4A6

Column: pone.0144155.s002.xlsx-Sheet1-Unnamed_78
Genes (13): SERPINE2, LEPR, EFEMP1, ADM, SELENBP1, USP9X, NFIB, JAG1, SLC16A10, CTCF, MAOA, DCN, MAPK10

Column: pone.0144155.s002.xlsx-Sheet1-Unnamed_80
Genes (5): NBPF12, NBPF15, IL6ST, NBPF11, PAPPA2

Column: pone.0144155.s006.docx-0-Gene
Caption: related functions or have been implicated in diseases of the central nervous system ( **S5 Table**)  Summary of selected genes that exhibit the overlap across multiple categories of fast evolution and expression or disease phenotypes, and synopses of Entrez gene summaries and associated phenotypes.See Table for the full list of overlapping genes.(DOCX)  Click here for additional data file
Genes (10): ITPR1, HGF, EPYC, ADAM12, WWOX, IL33R, PARD3B, KDR, CFB, CXCR4
